Paper: PMC5880408
Source: Rummagene, which extracts columns of genes from supplementary tables. Genes are given as human symbols even where the study used another organism, and not in the table's order.

Column: pone.0195388.s008.xlsx-AT129RM_paths_in_nodes-Nodes
Caption: supplementary S2 Fig as well as the network pathways, biological pathways and molecular functions (**S4 Supplementary File**)  Excel file containing the outputs of Reactome FI analysis of microarray experiments.Gene symbols, nodes, paths in networks, biological pathways and molecular functions for samples WT238 and AT129RM are reported.(XLSX)  Click here for additional data file
Genes (21): ARHGEF2, CCL4L1, CKS1B, CXCR4, DDIT4, E2F2, GRIN2A, H2AZ1, HLA-DPA1, IL10RB, POLR2K, PRIM1, PRKAR2A, PRL, PSMD1, RAB3IP, RFC1, RPA2, TNFSF14, TUBB2A, YWHAQ

Column: pone.0195388.s012.docx-0-Common_gene_symbol_between_patients_and_LCLs_microarray_results
Caption: actually possible. The gene list of common modulated gene symbols is reported in supplementary **S2 Table**  Gene list of common modulated gene symbols and shared molecular pathways in the Reactome FI networks from the comparison of gene expression variation between in vivo and in vitro data.(DOCX)  Click here for additional data file
Genes (25): ABCA6, CXCR4, FGL2, GBP1, GBP2, GBP5, GPR137B, GPR183, HECW2, IRS4, ITGB3, KLRB1, KMO, MS4A7, OR4C3, PEX5L, PRLR, SAMD9L, SLITRK2, SNX30, TNF, TSC22D3, UBASH3B, VCAM1, VCAN

Column: pone.0195388.s011.docx-0-Gene_Symbol
Caption: AT129RM sample and 24 gene symbols in WT238 (only AP3S1 was in common, supplementary **S1 Table**)  Comparison of the gene list from the splicing analysis with the gene expression variation in sample AT129RM (19 genes were found to be both modulated and spliced), and in WT238 (24 genes were both modulated and spliced).(DOCX)  Click here for additional data file
Genes (18): AP3S1, CHST4, CXCR4, FAM107A, FKBP5, FRMD3, GRIN2A, GSAP, KDM2B, LCE3C, MYO5C, NEK3, PIK3IP1, PNPLA8, SLC44A1, SYNGAP1, TCF7, VAMP5

Column: pone.0195388.s011.docx-0-Gene_Symbol_1
Genes (21): AP3S1, ARHGAP18, CHI3L2, EGR2, FABP3, FAM25A, FCHSD2, HSPB1, IPO7, LCK, MEI1, MTHFR, MYO5A, NAB2, NAV2, PLAGL1, RALGAPA2, SMC6, TSC22D3, VPS53, WARS1

Column: pone.0195388.s009.xlsx-WT238_splicing_list-Gene_Symbol
Caption: 813 matching gene symbols respectively were found to be alternatively spliced as reported in **S5 Supplementary File**  Excel file with the gene symbols list obtained by Affymetrix splicing analysis of the AT129RM and WT238 samples.Reactome FI nodes, paths in networks, biological pathways and molecular functions are also reported.(XLSX)  Click here for additional data file
Genes (719): AADAC, ABCA7, ABCB4, ABCD3, ABHD4, ABI2, ACACB, ACAD10, ACSBG1, ACSS2, ACTN1, ADAM19, ADAMTS12, ADCK1, ADGRE3, AFDN, AGAP4, AGAP6, AGBL3, AGTPBP1, AHCTF1, AHI1, AICDA, AK9, ALDH18A1, ALG13, AMN1, ANK1, ANKAR, ANKDD1A, ANKRD6, ANO3, AOPEP, AP3S1, APBB1IP, ARAP2, ARHGAP18, ARHGEF3, ASAH2, ASB3, ASB4, ASCC2, ASF1A, ATG4A, ATM, ATP11C, ATP1A1, ATP5MG, ATP8A1, ATP8B1, ATXN2L, ATXN7L1, B4GALT3, B9D1, BACH2, BBOF1, BCAS1, BCL2L11, BCLAF1, BCLAF3, BHLHE40, BICDL1, BIVM, BMP2K, BOD1L1, BPIFB1, BPIFB6, BRD10, BRF2, BRWD3, BUB1, C22orf42, C2CD3, C2orf80, CABIN1, CACNA1I, CACUL1, CALD1, CAMK4, CAMSAP2, CASP10, CASTOR2, CAV2, CBX1, CCDC144A, CCDC146, CCDC91, CCDC93, CCL14, CCNG2, CCR1, CCZ1, CD207, CD274, CD84, CDHR1, CDK12, CEBPZOS, CEMIP2, CEP120, CEP83, CFAP44, CFAP91, CFLAR, CHFR, CHI3L2, CHKA, CHL1, CIAO3, CIITA, CIRSR, CLDN4, CLINT1, CLIP4, CLK4, CLRN1, CLYBL, CNKSR3, CNR2, CNTN5, CNTNAP3, CNTRL, COA1, COG4, COL24A1, COL4A3, COMMD8, COP1, CORO1C, CPEB4, CPLANE1, CSAD, CSGALNACT1, CTNNA1, CTNNB1, CUL3, CYB5A, DAPK1, DCAF1, DCHS2, DCLRE1A, DDX31, DDX60, DEAF1, DENND5A, DGKI, DHRS9, DHX29, DHX57, DHX9, DICER1, DIS3L2, DISP3, DLG3, DLG4, DMC1, DMD, DNAH1, DNAI1, DNAJB2, DNAJB9, DNAJC14, DNASE1, DOCK2, DOCK4, DOCK8, DOCK9, DPH5, DSTN, DUOX1, DYM, DZIP1, EBF1, EBPL, EFR3A, EGR2, EGR3, EHBP1, EIF4A2, ELF2, ENAH, ENOX2, ENTPD5, ENTREP3, EPB41L5, EPG5, ERCC6, ERP29, ESR2, EXOC2, EXOC4, EXTL2, EZH1, FABP3, FAM114A1, FAM135A, FAM167A, FAM174B, FAM193A, FAM25A, FAM81A, FAM86B1, FASTKD3, FBLN1, FBLN2, FBXO3, FCHO1, FCHSD2, FEZ2, FGGY, FLNC, FLT1, FOXG1, FRA10AC1, FRAS1, FRK, FSD2, FSTL3, FYB1, GAB1, GARIN1B, GCKR, GCNT3, GDPD2, GFRA2, GIGYF1, GIT2, GMPR2, GOLGA6L9, GOLGA8F, GOLGA8O, GOLGA8R, GOLGA8S, GPATCH2L, GPCPD1, GPHN, GPLD1, GPR141, GPR18, GPRASP1, GPSM3, GRID1, GRM8, GSE1, HACE1, HAVCR2, HDAC2, HECTD1, HELQ, HERC4, HIVEP3, HLA-DOA, HMMR, HNRNPA0, HPRT1, HS6ST3, HSD17B14, HSD17B4, HSP90AA1, HSPB1, HTRA4, IBSP, IFNAR2, IFT80, IGF1R, IL4I1, INPPL1, IPO7, IQSEC1, IRS1, ISL1, ISL2, ITGA11, ITGAD, ITGB1BP1, ITIH1, IWS1, JADE3, JAG1, JMJD1C, KALRN, KANSL3, KAT7, KATNB1, KCNJ14, KDM2A, KDM4A, KDM4C, KDM5B, KDM6A, KIAA0319L, KIF12, KIF18A, KIF1A, KLHL18, KLHL27, KMO, KMT2A, KMT2B, KNL1, KPNA4, KRT4, L3MBTL4, LARP4B, LCA5L, LCK, LEPR, LFNG, LILRA2, LILRA3, LIN52, LNP1, LNPK, LPIN2, LRRC1, LRRC40, LRRFIP2, LSAMP, LUC7L3, LYPD6B, MACF1, MAGEB1, MAN1A1, MAP2K5, MAP3K13, MAP3K20, MAP4K3, MAP4K4, MARCHF7, MARK1, MASP1, MCM2, MCM9, MEI1, MERTK, MFSD11, MGME1, MIA3, MICU1, MINDY2, MLLT10, MOCS1, MOK, MORF4L2, MROH1, MRPL48, MRTFB, MTCL2, MTERF1, MTERF3, MTHFD2, MTHFR, MTM1, MTOR, MUC2, MVP, MXRA7, MYBL1, MYBPC3, MYH6, MYH7B, MYO1D, MYO3B, MYO5A, MYOM1, MYT1L, N4BP2L2, NAB2, NAMPT, NAPG, NARS2, NAV2, NBEA, NBEAL1, NBPF4, NBPF6, NBPF9, NCBP1, NCKAP5L, NCOA7, NDNF, NECAP2, NEFM, NEMF, NEURL1, NKTR, NOC3L, NOL10, NOTCH2, NPHP3, NPHS2, NPL, NPM2, NR4A3, NRDC, NREP, NSD2, NSMAF, NSUN3, NTRK2, NUCB2, NUDC, NUP205, NUP214, NUP54, OARD1, OGFRL1, OPN3, OTUD7B, PACS1, PACSIN1, PAK2, PAK3, PALB2, PAM, PARD6G, PAX2, PAX5, PBX2, PCBD2, PCCB, PCDHGC3, PCGF6, PCNX2, PDE3B, PDE4DIP, PDGFA, PDILT, PDZD2, PELP1, PES1, PEX12, PEX5L, PEX7, PHACTR4, PHC1, PHGDH, PHIP, PHLDA1, PHTF1, PIK3C2B, PIK3CD, PILRB, PKP4, PLAGL1, PLCH1, PLEKHD1, PLXNC1, PMEPA1, PMM2, PNMA2, PNPLA6, PNPLA7, PNPO, POFUT2, POMC, PPHLN1, PPIB, PPIE, PPP1R12B, PPP3CA, PPP4R3A, PPP6R2, PPP6R3, PRDM11, PROSER3, PRRC2A, PSMB7, PTCD3, PTGR2, PTK2, PTPN22, PTPN4, PTPRC, PTPRF, PUS10, QRSL1, RAB11A, RAB22A, RAD1, RAD51D, RAD9B, RADIL, RALGAPA2, RALY, RANBP17, RAPGEF1, RASA2, RBBP4, RBM5, RC3H2, RCC1, REV3L, RFC1, RGPD6, RHEX, RIOX2, RNASEL, RNF146, RNF170, RNF207, RNF220, RNPC3, RRP15, RSRC1, RTTN, RUBCNL, RUFY3, SAXO6, SBNO1, SCML1, SCN5A, SCNN1B, SCUBE1, SEC22C, SEC24A, SEC61A1, SETD3, SETD6, SFMBT2, SFTPA1, SGK1, SGPL1, SH3KBP1, SH3PXD2A, SHPRH, SIGLEC11, SIGLEC14, SIK3, SIRAL2, SIRPB1, SIRT1, SIRT2, SKIC2, SLC11A2, SLC12A7, SLC13A4, SLC15A2, SLC20A1, SLC22A6, SLC25A12, SLC25A17, SLC25A19, SLC2A14, SLC33A1, SLC37A2, SLC6A2, SLC9A8, SLC9B1, SLF1, SLIT3, SMC4, SMC6, SMURF1, SMURF2, SNUPN, SNX6, SOCS1, SON, SOS1, SPAG16, SPAG9, SPATA19, SQSTM1, SRFBP1, SRPK1, SSB, SSC4D, SSTR2, ST3GAL5, STAC3, STARD9, STAT4, STIM1, STK10, STRA6, STRBP, STRIP2, STT3B, STYX, SUN2, SUPT20H, SYNE2, SYNGAP1, SYNJ1, SYT16, SZT2, TACC1, TAF1, TAF2, TAFA3, TAGAP, TAPT1, TARBP1, TBC1D12, TBC1D32, TBC1D9, TBCE, TBXAS1, TCERG1, TCF12, TCF4, TCF7, TDP1, TEF, TFCP2L1, TGFBR3, THADA, THYN1, TIE1, TM2D1, TMC3, TMCC2, TMED1, TMEM132B, TMEM161B, TMEM164, TMEM165, TMEM214, TMEM237, TMEM40, TMEM67, TMF1, TMIGD2, TMX2, TNFAIP2, TNFRSF10A, TNRC6B, TNS3, TOMM20, TP53, TP53TG3B, TRAIP, TRIM2, TRMU, TRNT1, TRPM7, TSACC, TSC22D3, TTC4, TTC8, TTLL4, TTLL5, TTN, TUBGCP6, TUT7, UBE2M, UBE3B, UBR4, UGGT1, UGGT2, UGT2B15, UIMC1, ULK4, UPF3A, UROD, USP20, USP24, USP25, USP30, USP31, USP46, USP54, USP8, USP9X, USPL1, UTP14A, UTP20, UTRN, UVRAG, VCAN, VCX, VPS13C, VPS37A, VPS53, VSX2, WARS1, WAS, WASHC5, WDPCP, WDR41, WDR90, WDSUB1, WDTC1, WWC1, XPO1, XPO5, YLPM1, YTHDC1, YTHDC2, ZBTB10, ZBTB3, ZBTB35, ZBTB8B, ZCWPW1, ZFAND1, ZFC3H1, ZFR, ZNF177, ZNF26, ZNF277, ZNF280D, ZNF326, ZNF354C, ZNF445, ZNF512, ZNF518A, ZNF559, ZNF57, ZNF570, ZNF616, ZNF708, ZNF713, ZNF729, ZNF74, ZSCAN31, ZSWIM8, ZSWIM9, ZZEF1

Column: pone.0195388.s009.xlsx-AT129RM_splicing_list-Gene_Symbol
Genes (492): AAK1, ABCA6, ABCA9, ABHD16A, ABI3BP, ACKR2, ACP6, ACSF2, ACSL4, ACTR3B, ADAP2, ADD2, ADHFE1, AFF2, AFP, AGAP1, AHI1, AKAP9, ALG11, AMT, AMY2A, ANGEL2, ANK2, ANKMY1, ANKRD30BL, ANOS1, AOX1, AP3S1, AP4S1, ARHGAP18, ARHGAP8, ASAP1, ASL, ASPH, ATAD2, ATAD3B, ATF7IP, ATG16L2, ATM, ATOH1, ATP6AP2, ATP6V0A4, ATP6V1C1, ATP8B1, ATP8B4, AUH, BBS5, BCR, BDH1, BHMT2, BMAL1, BMPR1A, BNIPL, BPTF, BTN2A1, BTN3A2, BTNL9, C12orf76, C4orf33, C8orf82, C9orf85, CA5B, CABP1, CABYR, CACNA1A, CACNA2D3, CACNB4, CADPS, CALD1, CALU, CAPZA2, CC2D1B, CCDC121, CCDC144A, CCDC149, CCDC180, CCNY, CD160, CD320, CD44, CDC37L1, CDHR5, CDK11B, CEMIP2, CEP128, CEP41, CEP63, CEP70, CES4A, CFAP43, CFAP44, CHN1, CHP1, CHRNG, CHST4, CIAO2A, CIB4, CIDEB, CLCNKA, CLDN11, CLEC16A, CLIC2, COA8, COG3, COL25A1, COL5A1, COMP, COX5B, CPEB2, CRIM1, CWC25, CXCR4, CYP4F2, DAAM1, DAPL1, DDX60L, DENND2B, DENND4C, DENND5B, DHX57, DIPK1A, DIPK2A, DISC1, DMTN, DNAJC5B, DNHD1, DNMT1, DOCK5, DOP1A, DPEP2, DPH2, DPP4, DPY19L4, DRP2, DTWD1, DYNC1H1, DYNC1LI2, DYSF, ECD, ECHDC1, EGR2, EIF5B, ENPP2, ENTR1, ERO1B, ERP27, ESR2, ETV4, EVL, EXT2, F2RL2, FAIM, FAM107A, FAM107B, FAM174B, FAM177B, FANCL, FAS, FBN1, FBRSL1, FEZ1, FGB, FHIT, FIGNL1, FKBP5, FOXRED1, FRMD3, FSTL3, GAK, GAPDHS, GIGYF2, GK, GKAP1, GLB1L2, GLCCI1, GNL2, GOLGA8J, GON4L, GORASP2, GPC4, GPKOW, GPLD1, GRAMD1B, GRB10, GREB1L, GRIN2A, GRIN2B, GSAP, H2AC17, HACD2, HACE1, HARS2, HDAC5, HDAC6, HDDC2, HHIPL1, HKDC1, HLA-DQA1, HMCES, HMGCS2, HNMT, HNRNPLL, HS3ST2, HSCB, HSD17B1, HSD17B11, HTR1A, HUS1, ICE1, IHO1, IKZF4, IL1B, IL23R, IL4I1, IL7R, IMMT, INO80D, INSRR, INVS, IRAK3, IRS1, ITGA6, ITGA7, ITGB1, ITPR1, KANK1, KATNIP, KCNC1, KCNIP2, KCNK2, KDM2B, KIAA0825, KIF13A, KIF1B, KIF26B, KIF4A, KIF6, KLHL32, LAMB4, LAT2, LCE3C, LIAS, LIMA1, LMBR1L, LRBA, LRRC17, LRRIQ3, LRSAM1, LTB, LTN1, LY6G5C, M1AP, MAGEB16, MAK, MAMDC4, MAN1A2, MAP1A, MAP3K15, MARF1, MED12L, MED13, MEI1, MEOX1, MERTK, MID1, MKNK1, MKRN2, MMAB, MOCS1, MORC3, MORF4L1, MPEG1, MPP7, MROH1, MRPL30, MRPL57, MRTO4, MSL3, MST1, MT1H, MTARC2, MTHFD1L, MYBL1, MYO5C, MYOCD, MYOM1, NADK2, NAIP, NCAM2, NCF1, NCKAP1, NCR3, NCS1, NEK3, NEK5, NEXN, NF2, NIBAN2, NIN, NIT1, NOD2, NOMO3, NPHP3, NPL, NR2F2, NUDT13, NUP85, NXF2B, OAT, OGFRL1, OGT, OR2H1, P2RX5, P3H2, PACSIN3, PAOX, PARK7, PATJ, PBX1, PDLIM7, PECR, PFKFB2, PFKFB3, PGM1, PHLDB2, PIK3IP1, PIK3R4, PKP2, PLEKHH1, PLPPR1, PLRG1, PNPLA8, POMT1, POMZP3, PPP1R12B, PPP2R5B, PRDM16, PRELID1, PRKAR2B, PRLR, PROX2, PRR4, PRSS53, PSMA1, PTER, PTPN3, PYY, RBM39, REV1, RFX8, RGS6, RHBDD1, RHOH, RLIM, RNF180, RNF19A, RNF217, RNF32, RNF7, RPAP2, RPGRIP1L, RPS6KA5, RUVBL2, RWDD1, S100A10, SALL4, SAMD13, SEC14L1, SEC16B, SEPSECS, SEPTIN14, SFMBT1, SFMBT2, SFXN5, SH3YL1, SIGLEC14, SLC25A27, SLC35B2, SLC37A3, SLC38A4, SLC38A9, SLC44A1, SLC44A2, SMAD1, SMARCA2, SNRPC, SNRPN, SNX27, SORBS1, SPATA13, SPATA7, SPDYE8, SPG11, SPIDR, SRPK2, SSX7, ST3GAL5, STK3, STPG4, STUM, SUCLA2, SUMO3, SUPT20H, SUSD1, SYNE1, SYNGAP1, SYNJ1, SYNRG, TANK, TASP1, TBC1D8, TBK1, TBX18, TCEAL8, TCEANC, TCF7, TEP1, TFDP2, TGM5, TIAL1, TIAM2, TIMM44, TIPIN, TLE4, TMC3, TMEM107, TMEM108, TMEM109, TMEM120A, TMEM140, TMEM165, TMEM217, TMEM254, TMEM255A, TMEM50B, TMEM67, TNFSF13B, TNFSF4, TNIP3, TP53TG3B, TPK1, TRABD2A, TRIM3, TRIM52, TRIM59, TRPM6, TSC22D3, TTC12, TTC13, TTC14, TTC27, TUBGCP2, TXNIP, UBE2D4, UBXN2B, UBXN7, UCKL1, USP49, USP54, UTRN, VAMP4, VAMP5, VCAN, VIL1, VKORC1, WASHC4, WBP2NL, WDR31, WLS, WNK3, WRN, XAF1, XG, XPO5, YTHDC1, YY1AP1, ZDBF2, ZFHX4, ZFP69, ZNF154, ZNF395, ZNF439, ZNF569, ZNF613, ZNF618, ZNF655, ZNF691, ZNF791, ZNF804A, ZRANB1, ZRANB2, ZSWIM3
